Source: Rummagene, which extracts columns of genes from supplementary tables. Genes are given as human symbols even where the study used another organism, and not in the table's order.

Genes (19): RHBDL2, NLRP11, UIMC1, PRIM1, MAP3K1, TNP1, EXO1, MCM8, MRPS30, TNFRSF17, FNDC4, TLK1, POLG, PRRC2A, TDRD3, FGFR2, TOX3, SYCP2L, TMEM150B
Column: bcr3155.pdf-5-HEL308

Genes (40): JADE2, NR4A2, INHBA, RXRG, TNP1, PRIM1, CRTC1, TDRD3, PLCL1, RAD51B, PRRC2A, MCM8, POLG, CCDC85A, CASP8, PEX2, BSX, TMEM38B, ZNF483, MRTFB, LIN28B, LSP1, VGLL3, TMEM150B, SKOR2, CA10, TOX3, HELQ, EXO1, MRPS30, UIMC1, MAP3K1, NLRP11, ASH2L, FGFR2, FNDC4, TLK1, SYCP2L, RHBDL2, GAB2
Column: bcr3155.nxml--Gene_s
Caption: Table **2**  Association of candidate single-nucleotide polymorphism loci and the risk of breast cancerINHBAPXMP3VGLL3ZNF483FUSSEL18NR4A2PHF15PLCL1CCDC85ATRA2B, ETV5RXRGMKL2CA10GAB2CRTC1LIN28BTMEM38B3q13.32BSXASH2LHEL308TMEM150BPOLGMCM8C11orf46, PPED2NLRP11FNDC4TDRD3PRIM1GSPT1, TNFRSF17TLK1RHBDL2SYCP2LEXO1UIMC1BAT2FGFR2TOX3FCGR1BMRPS30TNP1MAP3K18q24.21RAD51L1LSP1CASP8

Paper: PMC3446388
